Paper: PMC10339804
Source: Rummagene, which extracts columns of genes from supplementary tables. Genes are given as human symbols even where the study used another organism, and not in the table's order.

Column: Table_1.xlsx-Suppl_Table_IA-Gene_ID
Caption: expressed between dormant and proliferating cancer cells (FDR < 0.05) ( Figure 1G ; **Supplementary Table IA**)  Click here for additional data file
Genes (923): AAAS, ABCA1, ABCB6, ABCG2, ABHD14A-ACY1, ABHD17C, ABHD8, ACAA1, ACAD8, ACAP3, ACKR3, ACOX2, ACSS2, ACTG1, ACTL6A, ACTR3, ACVR2B, ACYP1, ADA, ADAMTS1, ADGRE1, ADGRF5, ADIRF, ADK, ADRA1B, AFAP1L1, AFDN, AFP, AGPS, AGR2, AHR, AKR7A2, AKT1S1, ALB, ALCAM, ALDH7A1, ALDOA, ALKBH7, AMH, ANAPC11, ANKH, ANKLE2, ANKRD26, ANKRD55, ANKS1B, ANTKMT, ANTXR1, ANXA1, ANXA2, ANXA5, AP1S1, APCDD1, APOBEC3B, APOC1, APOE, AQP1, ARFRP1, ARHGAP29, ARHGAP39, ARHGAP40, ARHGDIB, ARL5A, ARPC1A, ARPC1B, ASB1, ASIC1, ASPH, ATG16L2, ATG4D, ATM, ATP13A1, ATP1A2, ATP5F1A, ATP5F1B, ATP5F1C, ATP5MC3, ATP5PB, ATP5PO, ATP6AP2, ATP6V0A2, ATP6V0D2, ATP6V1B1, ATXN2L, AXIN2, B3GAT3, B3GNT3, B3GNT5, BABAM1, BAG1, BANK1, BBIP1, BCAM, BCAN, BDP1, BEX3, BGN, BICD2, BLVRA, BMPR2, BRD3, BTBD1, BTBD19, BTG1, C11orf65, C15orf61, C19orf33, C19orf38, C19orf44, C1QBP, C1QL3, C1orf216, C21orf58, C2CD2, C6orf118, C8G, CACNA2D4, CADM1, CALB2, CALHM3, CALML4, CAMK2D, CAND2, CAPG, CASS4, CAT, CAV1, CAVIN3, CBLB, CC2D2A, CCAR2, CCDC102A, CCDC107, CCDC6, CCDC74B, CCDC85B, CCNI, CCNT1, CCT7, CCZ1, CCZ1B, CD38, CD4, CD59, CD74, CD81, CD9, CDA, CDC16, CDC73, CDH3, CDK17, CEBPG, CENPX, CFAP184, CFAP43, CHMP2A, CIMAP1D, CIMIP2A, CITED1, CLDN11, CLEC3B, CLIC1, CLPP, CLTA, CMBL, CMTM7, CMYA5, COL1A1, COL3A1, COL9A2, COPS6, COTL1, COX5B, COX7C, COX8A, CRELD2, CRLF2, CRYAB, CSNK1E, CSPG5, CST3, CST4, CTTNBP2, CXADR, CXCL1, CXCL8, CXXC5, CYB5D2, CYBA, CYC1, CYP4V2, CYTIP, DAGLA, DCAF10, DCAF4, DCBLD2, DCN, DDHD1, DENND1A, DENND2C, DEPTOR, DESI2, DGUOK, DHRS3, DHRS4, DHX32, DHX34, DICER1, DIPK2A, DISP2, DLEC1, DLG3, DLL1, DMBT1, DMPK, DMWD, DNAAF2, DNAH5, DNAJB5, DNAJC11, DNAJC8, DNTTIP1, DOLK, DOT1L, DPY19L2, DSEL, DUOXA1, DUSP1, DUSP16, DUSP23, DVL3, DYNC2I1, DYNLT2, ECHS1, EDNRB, EFEMP2, EFHD1, EGR1, EIF2AK1, EIF2B5, EIF3C, EIF3CL, EIF3H, EIF3I, EIF4EBP2, EIF4H, EIF6, ELAC2, ELAVL1, ELK4, EMC1, EMC4, EMCN, ENAH, ENKUR, ENO1, ENO2, EPOP, ERP27, ETFB, ETS1, ETV6, EVC, EXOC3L1, EXOSC10, EXOSC7, EXPH5, EZH1, F13A1, F2RL1, FAM117B, FAM133B, FAM3C, FAM78B, FAM86B2, FBXO32, FBXO38, FBXO42, FBXO45, FBXW7, FDFT1, FDXACB1, FEZF1, FGFBP1, FLCN, FLNC, FLOT1, FLRT2, FMO2, FNDC3B, FOSL1, FOXJ2, FSAF1, FST, FXYD5, FYB1, FZD2, FZD7, GAL3ST4, GALE, GALNT10, GALNT13, GAMT, GAPDH, GARIN5A, GATB, GBP1, GCLM, GDF15, GEMIN6, GFM2, GGA2, GHITM, GLB1, GLE1, GNG7, GNRH1, GOLPH3, GORASP1, GOT2, GPCPD1, GPR108, GPRC5A, GPRIN1, GPS1, GPSM2, GPT2, GRIN2B, GRM3, GSK3B, GSTM2, GTF2I, GTF2IRD2, GTF2IRD2B, GTF3A, H2AC20, HBE1, HDAC1, HDAC9, HECA, HERPUD1, HIF3A, HLA-B, HLA-C, HLA-DPB1, HLA-DRB1, HLA-DRB5, HMOX2, HMSD, HNRNPAB, HNRNPU, HOOK3, HSFX1, HSFX2, HSP90AA1, HSPA1L, HSPE1, HSPH1, HTR7, HYAL4, ID1, ID3, ID4, IDH3G, IFI27, IGDCC4, IGF2BP2, IGF2R, IGFBP7, IKBIP, IL11, IL32, INHBA, INPP5J, IQGAP2, IRF2BP2, IRF2BPL, ITGA1, ITGB2, ITPR2, JAG1, JAKMIP2, JMJD4, JPT1, KANSL1, KAZALD1, KCNK6, KIAA0408, KIAA1958, KIF1B, KLC1, KLF3, KLHL5, KMT2C, KRT10, KRT18, KRT8, KRT81, L1CAM, LAMA4, LAMP1, LAMTOR1, LAPTM5, LASP1NB, LDHA, LEF1, LEMD3, LENG8, LGALS1, LGR4, LGR6, LHFPL2, LIME1, LIMS1, LIX1L, LMBR1, LMNA, LPAR1, LPAR6, LRCH4, LRRC37B, LRRC58, LRRIQ3, LTA4H, LTC4S, LUM, LZTS1, MADCAM1, MAGEC1, MAGEF1, MAMDC2, MAN2A1, MAP1LC3A, MAP3K2, MAPK7, MAPKAPK5, MATN3, MBTPS1, MCF2L, MCIDAS, MCM3, MDFI, MDM2, MEA1, MED17, MESP1, METAP1, METTL9, MEX3A, MFAP4, MFSD2A, MGAT4B, MIB1, MIDN, MITF, MKRN1, MLLT11, MORC4, MORN2, MPDU1, MPP2, MRE11, MREG, MRPL14, MRPL17, MRPL48, MRPS18A, MRPS24, MSMP, MT-ATP6, MT1A, MT1E, MT2A, MTDH, MTM1, MUC5AC, MUL1, MVB12B, MYEF2, MYH7B, MYL6, MYL6B, MYO16, MYO1B, NAALADL2, NABP2, NAP1L3, NCALD, NCBP3, NCEH1, NCOA4, NDNF, NDRG1, NDUFA1, NDUFA10, NDUFA13, NDUFA6, NDUFAB1, NDUFS5, NDUFS7, NDUFS8, NEK7, NEMP2, NET1, NFAT5, NFIC, NGFR, NHERF1, NHERF2, NHSL2, NKD1, NOB1, NOG, NOP53, NOTCH3, NPAT, NPC2, NPIPA1, NQO2, NR3C1, NR6A1, NREP, NRTN, NSUN4, NT5E, NUBPL, NUDT4, NUDT4B, NUP210, NUP54, NUPR1, OFD1, OGA, OSGIN2, P2RY6, PAIP1, PAK4, PALD1, PANX1, PAQR8, PARK7, PARL, PATL1, PATZ1, PCDH1, PCDHA2, PCMT1, PCSK5, PCSK7, PDCD11, PDE1A, PDF, PDGFRB, PDHA1, PDK4, PDP1, PDZD11, PELO, PEX5L, PFDN5, PGAM1, PGAP1, PGK1, PGM2L1, PHACTR2, PHF10, PHF20L1, PHLDA2, PIGK, PIGQ, PIGV, PIGX, PIK3R2, PIM3, PIN4, PIP4K2A, PKP2, PKP4, PLAGL2, PLAU, PLIN3, PLIN5, PLK3, PLXDC1, PLXNA3, PM20D2, PMP22, PODXL, PODXL2, POGZ, POLE3, POLR1C, POLR2L, POLRMT, POP4, POU5F1, PPAN-P2RY11, PPIF, PPP1CC, PPP1R14A, PPP1R36, PPP2R5E, PPP4C, PPRC1, PRDX1, PRDX2, PRDX4, PRF1, PRKCI, PROCR, PRR4, PRR5L, PRRX1, PSIP1, PSMB3, PSMD4, PSMD8, PSMD9, PSME1, PSTK, PTGES, PTMS, PTP4A3, PTPN6, PTPRG, PTPRZ1, PTTG1, PTTG1IP, PUS3, QSER1, RAB11B, RAB23, RAB31, RAB34, RAB35, RAB37, RAB40B, RAB5IF, RABAC1, RAC1, RAC2, RALGAPA1, RAMP1, RAPGEF4, RARS1, RASD1, RASEF, RASGEF1B, RAVER1, RBM14-RBM4, RBM4, RBM42, RBM6, RBMS3, RDH10, RDH11, RDH16, RELB, REST, REXO4, RGCC, RGL1, RGPD5, RHOBTB3, RHOT1, RHPN2, RIMS3, RIOX2, RITA1, RNF25, RPIA, RPL15, RPL18A, RPL23A, RPL29, RPL36AL, RPL41, RPL7, RPL8, RPL9, RPS6KA5, RSKR, RTCB, RTF1, RTN3, RTN4R, RUBCN, RUVBL2, S100A10, S100A11, S100A16, S100A4, S100A6, S1PR2, SAC3D1, SAMD5, SAP18, SAP30BP, SAT1, SAXO2, SCARB1, SCART1, SCIN, SCML2, SCNM1, SCRIB, SDC3, SDE2, SDHB, SEC11A, SELENOT, SELL, SEM1, SEMA3A, SEMA3E, SEMA4B, SEMA4C, SERPINA1, SERPINA3, SERPINB6, SERPINF1, SESTD1, SETD6, SF3B3, SH3BGRL3, SH3BP5L, SHISA3, SIGIRR, SIGLEC15, SIX2, SKIC2, SLA2, SLC14A1, SLC1A3, SLC1A5, SLC20A1, SLC23A2, SLC25A3, SLC25A5, SLC27A3, SLC30A1, SLC30A5, SLC35F6, SLC37A2, SLC39A8, SLC44A1, SLC7A11, SLIT2, SMAD1, SMG6, SMIM20, SMIM3, SMIM31, SNAP91, SNAPC5, SNRPC, SNRPG, SNU13, SNX17, SORBS1, SP4, SP5, SPARC, SPARCL1, SPATA31H1, SPG21, SPHK1, SPINT1, SPR, SRRM5, SRSF8, SSC4D, SSX1, ST3GAL5, ST3GAL6, STARD7, STAT2, STEAP4, STIM2, STK11, STK17A, STOML2, STX3, STX6, SUCLG1, SUCLG2, SUGCT, SUGP2, SURF1, SUSD3, SVBP, SYMPK, SYNGR1, SYNRG, TAF6L, TAF8, TAF9, TBL1XR1, TBL3, TBXAS1, TCEA3, TCF4, TCTN3, TECR, TERF2IP, TESC, TFB2M, TFPT, TGFB2, TGIF2, TGIF2-RAB5IF, THBS2, THSD1, TIGD7, TIMM10, TIMMDC1, TIMP1, TLE1, TLR5, TM6SF1, TM7SF3, TMEM11, TMEM132A, TMEM184C, TMEM200B, TMEM245, TMUB1, TMX4, TNFRSF1B, TNIP3, TNPO3, TNRC6B, TOMM34, TOMM40, TOR2A, TP53BP1, TPBG, TPI1, TPPP3, TPSAB1, TPSB2, TPSD1, TRIB1, TRIM24, TRIM32, TRNAU1AP, TSHZ1, TSPAN1, TSPAN5, TSPO, TTN, TUBA1B, TUBB4B, TUBGCP2, TXN2, TYMP, TYMS, TYW3, UBE3A, UBTD1, UBXN11, UCN, UCP2, UNC5C, UNG, UQCRC1, URB1, URGCP-MRPS24, USP22, USP35, VAX2, VCAM1, VDAC2, VHL, VPS11, VPS37C, VSIG1, VWA3B, WAPL, WDR3, WIPF1, WIPF2, XAGE1A, XAGE1B, XBP1, XDH, XPO1, YBX1, YIPF1, YIPF3, YIPF6, YTHDF2, YY1, ZBTB10, ZBTB20, ZBTB33, ZBTB34, ZBTB43, ZDHHC7, ZFP3, ZFP36L2, ZFP69B, ZFYVE16, ZNF112, ZNF284, ZNF286A, ZNF428, ZNF503, ZNF514, ZNF521, ZNF551, ZNF628, ZNF629, ZNF704, ZNF713, ZNF821, ZNF823, ZNF836, ZSCAN18, ZSCAN26, ZXDB, ZYG11B, ZYX

Column: Table_1.xlsx-Suppl_table_IB-Gene_ID
Caption: expressed between dormant and proliferating cancer cells (FDR < 0.05) ( Figure 1G ; **Supplementary Table IA**)  Click here for additional data file
Genes (43): ACVR1, ADAM10, APEX1, ASNS, ATF3, ATF4, BUB1, BUB1B, CDKN3, CEBPG, CKS2, COL1A1, COL4A5, CTSD, DNMT1, DTYMK, EGFR, EGR1, EPHA5, FOSL1, FOXM1, GATA6, H2BC12, IGF1R, IGFBP5, JUN, MKI67, MMP1, NR2F1, ODC1, P4HA1, PCNA, PIK3CB, PLAT, SOX9, SREBF1, STAT3, TGFB2, THBS1, TIMP3, TK1, TP53, TPM1

Column: Table_1.xlsx-Suppl_table_IB-Ensembl_ID
Caption: expressed between dormant and proliferating cancer cells (FDR < 0.05) ( Figure 1G ; **Supplementary Table IA**)  Click here for additional data file
Genes (45): ACVR1, ADAM10, APEX1, ASNS, ATF3, ATF4, BHLHE41, BUB1, BUB1B, CDKN1B, CDKN3, CEBPG, CKS2, COL1A1, COL4A5, CTSD, DNMT1, DTYMK, EGFR, EGR1, EPHA5, FOSL1, FOXM1, GATA6, H2BC12, IGF1R, IGFBP5, JUN, MKI67, MMP1, NR2F1, ODC1, P4HA1, PCNA, PIK3CB, PLAT, SOX9, SREBF1, STAT3, TGFB2, THBS1, TIMP3, TK1, TP53, TPM1
